Paper: PMC3189282
Gene lists read by software from the paper's tables and supplementary files (Rummagene). Names were converted to human gene symbols, whatever the organism studied; row order is not kept.

Column: v1.xml-Table_2-Gene_location_ornearest_gene
Genes (5): C10orf88, CYP24A1, CYP2R1, GC, NADSYN1
